Paper: PMC8311224
Source: Rummagene, which extracts columns of genes from supplementary tables. Genes are given as human symbols even where the study used another organism, and not in the table's order.

Column: etm-22-03-10434.nxml--Gene
Caption: 21 genes, of which only the MYH7 mutation exhibited a close association with HCM (**Table II**)  SNVs with P<0.05 analyzed by SNV Prioritization via the Integration of Genomic dataMYH7MIB2SIGLEC1FNDC1HTR1BPCDHB10OR7A5DNAH14YEATS2TRAPPC4DONSONDBX2RIMKLAALDH1L1SEMA3GTMEM108WRAP53SGCAEXOSC9DNAH7THAP6
Genes (21): ALDH1L1 DBX2 DNAH14 DNAH7 DONSON EXOSC9 FNDC1 HTR1B MIB2 MYH7 OR7A5 PCDHB10 RIMKLA SEMA3G SGCA SIGLEC1 THAP6 TMEM108 TRAPPC4 WRAP53 YEATS2
